Paper: PMC5619657
Gene lists read by software from the paper's tables and supplementary files (Rummagene). Names were converted to human gene symbols, whatever the organism studied; row order is not kept.

Column: v1.xml-Table_1-Gene
Genes (7): PKD1 PTEN FLCN NF1 STK11 TSC2 TSC1
